Paper: PMC8217872
Gene lists read by software from the paper's tables and supplementary files (Rummagene). Names were converted to human gene symbols, whatever the organism studied; row order is not kept.

Column: Table1.XLSX-Supplementary_table_6-Supplementary_Table_6_The_signature_genes_most_relevant_to_the_classification_K_4_were_screened_by_using_the_random_forest_algorithm
Caption: Click here for additional data file
Genes (49): ACER1, ACSL6, ADGRB3, ADGRG5, AFF3, ANK2, C12orf42, CARMIL2, CDH3, CELF2, CERKL, CLEC9A, CLIC3, CRHBP, DNASE1L3, ELMO1, ERO1A, FAM107A, FAM184A, GRAP2, KCNB1, LRRC2, NIBAN3, NOVA1, NUAK2, P2RY8, PADI1, PHACTR1, PLAU, PTGES, RAB39B, RIC3, SACK1A, SCML4, SCN11A, SEPTIN1, SLC2A1, SPOCK2, STAT4, TAL1, TCEAL2, TMEM40, TSPAN33, TSPAN7, VEGFD, WDFY4, XKR4, ZCCHC18, ZNF831

Column: Table1.XLSX-Supplementary_table10-Supplementary_Table_10_Gene_mutation_types_in_pancreatic_cancer_samples_of_TCGA
Caption: Click here for additional data file
Genes (31): ANK3, AQP7, CDKN2A, CHD4, CUL4B, DDX10, FRG1, GABRG1, GRM1, KRAS, MAGEC1, MAML3, MAMLD1, MED12L, MED15, MYH10, MYH9, NBPF10, NOB1, OTUD4, PCDH15, PRG4, SMAD4, SUPT6H, TCF20, TCHH, TMCC1, TP53, TRIOBP, TTN, ZFHX3

Column: Table1.XLSX-Supplementary_table_14-Supplementary_Table_14_Identify_differentially_expressed_mRNAs
Caption: Click here for additional data file
Genes (735): ABCA8, ABCB1, ABCC3, ABCC8, ABCC9, ABHD17C, ABI3BP, ABO, ACACB, ACAP1, ACKR1, ACSL5, ACTL6B, ADA2, ADAM8, ADAMTS1, ADAP1, ADCYAP1, ADGRG5, ADH1B, ADIPOQ, ADM, AGR2, AGR3, AGRN, AGT, AHNAK2, AKR7A3, ALDH3B1, ALS2CL, AMN, ANGPTL1, ANK2, ANKRD22, ANLN, ANO1, ANXA10, ANXA2, ANXA3, AOAH, AOC1, AOX1, APBB1, APLP1, APOBEC1, APOH, APOL1, APOLD1, AQP5, AREG, ARHGEF26, ARL14, ARX, ATP1A3, ATP2A3, ATP6V0E2, ATP8B2, B3GNT3, B3GNT7, BAIAP2L1, BAIAP2L2, BCAS1, BCL2, BEX1, BEX2, BEX4, BEX5, BICDL2, BIK, BLACAT1, BLK, C14orf132, C16orf89, C19orf33, C1QL1, C1orf116, C6orf132, C7, CA12, CA9, CABP7, CACNA1A, CACNA2D2, CADM3, CALB2, CALY, CAMK2B, CAPG, CAPN5, CAPN8, CAPN9, CAVIN2, CBLC, CBX6, CBX7, CCDC69, CCL19, CCL2, CCL20, CCL21, CCL5, CCR4, CCR7, CD19, CD1C, CD2, CD200, CD22, CD27, CD36, CD37, CD3D, CD3E, CD48, CD5, CD55, CD69, CD79A, CD79B, CD8A, CD99L2, CDA, CDC20, CDC42EP5, CDCP1, CDH3, CDK5R2, CDO1, CEACAM5, CEACAM6, CELF2, CELF3, CEP55, CERKL, CFC1, CFD, CGN, CHGA, CHGB, CHRDL1, CILP, CIROZ, CITED2, CLDN18, CLDN23, CLDN4, CLDN7, CLEC10A, CLEC3B, CLGN, CLIC3, CLIP3, CLU, CNIH2, COL10A1, COL11A1, COL14A1, COL17A1, COL7A1, CORO1A, COXFA4L3, CPE, CPLX2, CR2, CRABP2, CRACR2B, CREB3L1, CRMP1, CRYBA2, CRYBG2, CST1, CST6, CST7, CSTB, CTSE, CTSG, CXCL12, CXCL13, CXCL17, CXCL5, CYFIP2, CYP1B1, CYP2S1, CYP3A5, DDC, DEFB1, DES, DHRS9, DIRAS1, DKK1, DPP6, DPT, DUOXA2, DUSP26, EBI3, ECM1, EDNRB, EFNA1, EFNA4, EFNB1, EFNB3, EGLN3, ELAPOR1, ELF3, ELMO1, ELMO3, EMCN, ENPP2, EPB41L3, EPHA2, EPS8L1, EPS8L3, ERBB2, ERN2, ERO1B, ESRP1, ETV4, EVL, EVPL, F10, F11R, F2RL1, FA2H, FABP4, FAM107A, FAM222A, FAM3D, FBLN5, FBXL16, FCER1A, FCER2, FCMR, FCRLA, FDCSP, FERMT1, FEV, FFAR1, FGFBP1, FGL2, FHL1, FKBP5, FLNB, FOLR2, FOSB, FOXL1, FOXQ1, FUT2, FUT3, FXYD2, FXYD3, FXYD6, G6PC2, GAD2, GALE, GALNT5, GC, GCH1, GCNT3, GDF15, GFRA1, GIMAP4, GIMAP6, GIMAP7, GIMAP8, GJB2, GJB3, GJB4, GJB5, GJD2, GNA15, GNAO1, GNAZ, GNG2, GNG4, GNG7, GPC3, GPD1, GPR119, GPR171, GPR34, GPR35, GPR87, GPRASP1, GPRC5A, GPX3, GRB7, GRIK5, GSDMB, GSTP1, GZMK, GZMM, H1-2, H2BC5, HAS1, HBA2, HBB, HCLS1, HEPACAM2, HK2, HKDC1, HMGA1, HOXB6, HOXB7, HOXB9, HSPB6, IAPP, ID1, ID4, IER3, IFI27, IGF2BP2, IGFL2, IGSF9, IHH, IKZF1, IKZF3, IL10RA, IL1RN, IL22RA1, IL24, IL33, IL6, IL6R, IL7R, INA, INAVA, INF2, INSM1, IQANK1, IQGAP3, IQSEC3, IRX2, ISG15, ISL1, ITGA3, ITGA6, ITGA7, ITGB4, ITGB6, ITM2A, ITPKA, JCHAIN, JPT1, JUP, KCNA5, KCNH2, KCNH6, KCNJ11, KCNJ3, KCNJ8, KCNK1, KCNK16, KCNK3, KCNN4, KCTD12, KIF1A, KIF5C, KL, KLF5, KLK10, KLK11, KLK6, KLK7, KLK8, KLRB1, KRT16, KRT17, KRT18, KRT19, KRT6A, KRT7, KRT8, KRTCAP3, LAD1, LAMA3, LAMB3, LAMC2, LCN2, LCP1, LDLR, LEMD1, LEP, LFNG, LGALS3, LGALS4, LHFPL4, LIFR, LIPH, LMO7, LPCAT4, LPL, LRRC10B, LSR, LY6D, LY6E, LYVE1, MAFB, MAGEH1, MAL2, MALL, MAN1A1, MAP1B, MAP2, MAP4K1, MAP6, MAPK8IP1, MAPK8IP2, MARCO, MEDAG, MELTF, MET, MFAP4, MGP, MIA, MISP, MLPH, MMP1, MMP11, MMP28, MMP7, MMRN1, MPEG1, MROH6, MS4A1, MSI1, MSLN, MST1R, MT1A, MUC1, MUC17, MUC20, MUC4, MUC5AC, MUCL3, MYEOV, MYH14, NAP1L2, NAP1L3, NAP1L5, NAPRT, NCAM1, NCOR2, NECTIN4, NET1, NEURL1, NEUROD1, NFASC, NFATC2, NGFR, NKX2-2, NLRP1, NMU, NOL4, NPR1, NQO1, NR4A3, NRCAM, NRN1, NTSR1, OASL, OCIAD2, OGDHL, OGN, OLFM1, ONECUT3, OVOL1, P2RY10, PADI1, PAK3, PARM1, PCP4, PCSK1, PCSK1N, PCSK2, PDK4, PDZD4, PDZK1IP1, PEG10, PGM5, PHLDA2, PI16, PI3, PITX1, PKP3, PLA2G10, PLA2G2A, PLA2G2D, PLAAT2, PLAC8, PLAU, PLAUR, PLBD1, PLCD3, PLCXD3, PLEC, PLEK2, PLEKHN1, PLIN1, PLIN4, PLPP2, PLPP4, PMEPA1, PNMA8A, PPARG, PPP1R13L, PPP1R14D, PPP1R16B, PPP1R1A, PPP1R1B, PREX1, PRKAR2B, PRKCB, PROM2, PRR15, PRSS22, PRSS3, PRSS8, PRUNE2, PSCA, PTGDS, PTGES, PTK6, PTPRC, PTPRN, PTPRN2, PTX3, QSOX1, RAB25, RAB39B, RAB3C, RADX, RAI2, RAMP3, RAPGEFL1, RASD1, RASGRP2, RASSF2, RASSF7, RBP5, RBP7, RCAN2, RCSD1, REEP2, REG4, RELN, RFLNA, RFX6, RGS4, RGS9, RHBDF1, RHBDL2, RHOD, RHOV, RHPN2, RIMBP2, RIPOR2, RNASE6, RNF39, RSPO3, RTL5, RTN1, RUNDC3A, S100A10, S100A11, S100A14, S100A16, S100A2, S100A4, S100A6, S100B, S100P, S1PR1, SACK1A, SACK1E, SACK1H, SASH3, SCAMP5, SCARA5, SCEL, SCG2, SCG3, SCG5, SCGB2A1, SCGN, SCN7A, SCNN1A, SDC1, SDC4, SDCBP2, SDR16C5, SEC11C, SELENOP, SELL, SELP, SEMA3G, SEMA7A, SERINC2, SERPINA6, SERPINB3, SERPINB5, SERPINE2, SERPINF2, SESN1, SESN3, SEZ6L, SFN, SFRP1, SFTA2, SH2D3A, SH2D4A, SH3GL2, SHISAL2B, SIT1, SLAMF6, SLC16A12, SLC16A3, SLC16A5, SLC22A17, SLC26A9, SLC29A4, SLC2A1, SLC30A8, SLC38A4, SLC38A5, SLC39A4, SLC44A4, SLC45A3, SLC67A1, SLC6A14, SLC6A17, SLC7A2, SLC7A8, SLC8A2, SLC9A9, SLCO4A1, SLIT3, SLPI, SMAP2, SMIM22, SNAP25, SOX9, SPARCL1, SPDEF, SPOCK2, SPRR1A, SPRR1B, SPRR3, SRPX, SST, SSTR2, SSTR3, ST14, ST6GALNAC1, ST8SIA3, SULT1C2, SVOP, SYNPO2, SYP, SYT11, SYT4, SYT5, SYT7, SYT8, TACSTD2, TAGLN3, TBC1D9, TCEAL2, TCEAL5, TCL1A, TCN1, TENT5C, TFF1, TFF2, TGFA, THBS4, TINAGL1, TJP3, TK1, TM4SF1, TMC5, TMC7, TMEM150C, TMEM179, TMEM59L, TMEM63C, TMEM92, TMOD1, TMPRSS3, TMPRSS4, TMT1A, TMX4, TNFRSF12A, TNFRSF13C, TNNI2, TNNT1, TNS4, TNXB, TOR4A, TOX, TPX2, TRIM15, TRIM29, TRIM31, TRIP10, TRPM4, TSPAN1, TSPAN11, TSPAN15, TSPAN33, TSPAN7, TSPAN8, TSPO, TSPYL2, TTR, TUNAR, TUSC3, UBE2C, UCHL1, UCN3, UGT1A10, UNC13A, VGF, VILL, VIP, VPREB3, VSIG1, VSIG2, VTN, VWA5B2, WFDC2, WNT4, WNT7A, XDH, ZBTB16, ZG16B

Column: Table1.XLSX-Supplementary_table_17-mRNA-Supplementary_Table_17_Identification_of_311_differences_in_mRNA
Caption: Click here for additional data file
Genes (295): ABCB1, ABCC3, ABCC8, ABHD17C, ACACB, ACSL5, ADA2, AHNAK2, ALDH3B1, ANK2, ANKRD22, ANLN, ANO1, ANXA2, ANXA3, APBB1, APOL1, AREG, ARHGEF26, ATP1A3, ATP2A3, ATP6V0E2, ATP8B2, B3GNT3, BEX4, BIK, C19orf33, C6orf132, CA12, CA9, CALB2, CALY, CAPG, CAPN8, CBX6, CD36, CD99L2, CDA, CDCP1, CDH3, CEACAM6, CELF3, CEP55, CERKL, CHGA, CHGB, CLDN4, CLIC3, CLIP3, COL11A1, COL17A1, COL7A1, CPE, CRMP1, CRYBA2, CXCL17, CXCL5, CYFIP2, DEFB1, DHRS9, DIRAS1, DKK1, DUOXA2, DUSP26, EFNB1, ELMO1, EMCN, ENPP2, EPB41L3, EPHA2, EPS8L1, ESRP1, EVL, F10, FA2H, FAM222A, FBXL16, FERMT1, FEV, FGFBP1, FHL1, FLNB, FOXL1, FOXQ1, FXYD6, GALE, GALNT5, GJB2, GJB3, GJB4, GJB5, GNA15, GNAO1, GNAZ, GNG2, GNG7, GPD1, GPR87, GPRASP1, GPRC5A, GRB7, GRIK5, GSTP1, H2BC5, HKDC1, HOXB7, IER3, IFI27, IGF2BP2, IL1RN, IL6R, INA, IQANK1, ITGA3, ITGA6, ITGA7, ITGB4, ITGB6, ITM2A, JPT1, JUP, KCNH2, KCNJ3, KCNK1, KCNN4, KCTD12, KIF5C, KL, KLF5, KLK10, KLK11, KLK6, KLK7, KRT17, KRT18, KRT19, KRT6A, KRT7, KRT8, LAMA3, LAMB3, LAMC2, LDLR, LEMD1, LEP, LGALS3, LIFR, LIPH, LMO7, LPCAT4, LRRC10B, LY6D, LY6E, MAFB, MAGEH1, MAL2, MAN1A1, MAP2, MAP6, MAPK8IP1, MELTF, MET, MISP, MMP1, MMP11, MMP28, MSI1, MSLN, MST1R, MUC1, MUC4, MUC5AC, MUCL3, MYEOV, NAP1L2, NAP1L3, NAP1L5, NCAM1, NET1, NEUROD1, NFASC, NLRP1, NPR1, OASL, OGDHL, OLFM1, OVOL1, PADI1, PCP4, PCSK2, PDZD4, PDZK1IP1, PLAAT2, PLAU, PLBD1, PLCD3, PLCXD3, PLEK2, PLIN4, PLPP2, PLPP4, PNMA8A, PPARG, PREX1, PRKAR2B, PROM2, PSCA, PTGES, PTK6, PTPRN, RAB39B, RAB3C, RAI2, RAPGEFL1, RASD1, RCAN2, REEP2, RELN, RFLNA, RFX6, RGS9, RHBDL2, RHOD, RHOV, RIMBP2, RNF39, RTL5, RTN1, RUNDC3A, S100A10, S100A16, S100B, S100P, SACK1A, SACK1H, SCAMP5, SCEL, SCG2, SCG3, SCG5, SCNN1A, SDC1, SDC4, SDR16C5, SEMA3G, SERPINB3, SERPINB5, SERPINF2, SESN1, SEZ6L, SFRP1, SFTA2, SH2D3A, SH2D4A, SLC22A17, SLC29A4, SLC2A1, SLC6A14, SLC7A2, SLC7A8, SMAP2, SNAP25, SPOCK2, SPRR1A, SPRR1B, SYP, SYT11, TAGLN3, TBC1D9, TCEAL2, TCEAL5, TGFA, TM4SF1, TMC7, TMEM150C, TMEM92, TMPRSS4, TNFRSF12A, TNNT1, TNS4, TPX2, TRIM31, TSPAN1, TSPAN33, TSPAN7, TSPYL2, TUNAR, UBE2C, UCHL1, UCN3, UGT1A10, VILL, VWA5B2, WNT4, WNT7A
